Source: Rummagene, which extracts columns of genes from supplementary tables. Genes are given as human symbols even where the study used another organism, and not in the table's order.

Genes (80): CD14, IFNB1, IL36B, CFH, CCNA2, IL1RAPL2, BCL2, TLR10, ARPC1B, CDH11, SOX4, PLCG2, MMP3, TLR9, CD40, C8A, TLR4, FADD, IL36RN, ESR1, IL12RB2, MR1, CDKN3, BMP1, CCL8, GRIA2, CHUK, CDC25B, ITGB4, CD1D, CRP, CD69, TRA, IL13, TRAF6, IL10, TIMP3, BRCA1, NLK, NOTCH4, IL1B, CXCR4, SHC1, LTB, ENPP6, TCL1A, GATA6, PLEKHA4, NTRK3, CAMP, IL36R, COL13A1, MMP16, CDX2, LBP, IL1RAP, IRAK2, STAT1, MMP9, CXCL8, EFNB1, IRAK1, IL36G, CCR3, HMGA2, NOS2, PTGES2, IL38, TNFRSF1B, KRAS, ATP2B1, IL37, IL1R1, ALOX5, AICDA, IL36A, NFIX, CDKN1B, TNF, PA2G4
Column: ganc-08-453-s001.xlsx-Supplementary_Table_2-Unnamed_4; ganc-08-453.nxml--Gene_Targets
Caption: by at least 2-fold differences between the control and SPARC overexpression and/or SPARC underexpression (**Supplementary Material, Table S1**)

Paper: PMC5396623
